Paper: PMC13659333
Gene lists read by software from the paper's tables and supplementary files (Rummagene). Names were converted to human gene symbols, whatever the organism studied; row order is not kept.

Column: mmc1.docx-0-Upstream
Genes (30): MSN, SPOPL, TLR4, CDK4, FZR1, TRIM28, TMEM160, ADGRG2, SNX6, CDK2, GPER1, ZRANB1, COPS6, CDK1, ATM, BCLAF1, SGK3, AURKA, GRK2, SERPINA3, MDM2, ERG, SMAD3, ALDH2, G3BP1, RXRA, OGT, NR0B2, LIMK2, RIGI

Column: mmc1.docx-1-Downstream
Genes (53): DHX9, MYC, IRF1, LATS1, DEK, CREB5, NLRP3, BRD2, TRIM24, SENP7, ERG, USP7, HMGCS1, ELK3, PTEN, TIAM1, RIF1, FADD, CDCA5, HDAC6, AR, TCF4, PDK1, ZBTB3, ATF2, LIMK2, BRD3, IRF2BP2, NCOA3, SLC1A5, ILF3, RACK1, KIF23, SETD2, ITCH, BRD4, BRMS1, JUN, TPD52, INF2, NANOG, MAVS, CCL2, XBP1, STK17A, FASN, CDC20, CD274, STING1, HIPK2, DPPA2, SIRT2, SLC7A1

Column: mmc1.docx-2-Abbreviations
Genes (83): MCM3, SMPD1, CDT1, OGT, BCL11A, TBK1, PDK1, KIF23, ALDH2, INF2, ERG, TIAM1, CDC25A, MAVS, RPRM, ATR, CREB5, TWIST1, CD180, SPOP, HMGCS1, MID1, LIMK2, TRIM63, GPER1, ILF3, SETD2, RACK1, SP1, SENP7, FZR1, SERPINA3, COPS6, SGK3, G3BP1, ZRANB1, ATF2, CCL2, PTEN, MSN, GC, RIGI, SNX6, TNF, E2F1, RNF125, IRF2BP2, ELK3, CDC6, LATS1, HMOX1, HYCC1, RB1, CHEK1, BCLAF1, CD274, CSK, MDM2, STK17A, XBP1, TRIM28, RXRA, USP7, SPOPL, NR0B2, HMBS, FADD, RIF1, LCN2, ATM, AR, PINK1, IRAK4, HDAC1, TCF4, GRK2, BRCA1, TPD52, TMEM160, HIPK2, SLC1A5, AURKA, QPCT
